Source: Rummagene, which extracts columns of genes from supplementary tables. Genes are given as human symbols even where the study used another organism, and not in the table's order.

Genes (6): TARDBP G3BP1 IGF2BP1 TIA1 FUS DDX3X
Column: v1.xml-Table_1-Protein

Paper: PMC13591095
